Source: Rummagene, which extracts columns of genes from supplementary tables. Genes are given as human symbols even where the study used another organism, and not in the table's order.

Genes (8): C9, C3, C2, C5, C6, PSMD1, C12orf57, C4A
Column: RA-OLF-D6RA08312A-s001.pdf-17-C5; RA-016-D6RA08312A-s001.pdf-17-C5

Paper: PMC13732728
